Paper: PMC10173364
Source: Rummagene, which extracts columns of genes from supplementary tables. Genes are given as human symbols even where the study used another organism, and not in the table's order.

Column: mmc3.xlsx-Table_S4-Table_S4_Screening_critical_genes_associated_with_stiff_tumor_matrix_by_differential_expression_and_univariate_cox_analysis
Caption: Supplementary material
Genes (58): PRRX1 PTPRC BIRC3 CEBPA NOTCH2 FGFR4 ELF4 ZNF521 EHD2 JAK3 CDH11 EPHA3 IL7R ZEB1 SUSD2 CYP2C8 MYO5A ALB MAF KLF5 NRP1 PTPN14 PRDM1 TCF4 CXCR4 CARD11 AKT3 TNFAIP3 FH KLF4 LOX FBLN1 PML WAS MYH11 FN1 MSN LATS2 HSPG2 RUNX1 PDGFRA EGR2 LPP BCL9L PDGFRB BMPR2 KIT ACKR3 ELN TNC FGFR1 GLI1 FOXA2 TGFBR2 MAML2 EPHA2 FGD5 COL1A1
